Paper: PMC4162962 (part 2 of 6)
Gene lists read by software from the paper's tables and supplementary files (Rummagene). Names were converted to human gene symbols, whatever the organism studied; row order is not kept.

Column: 12864_2014_6433_MOESM12_ESM.xls-Sheet1-Unnamed_21
Genes (130): AARSD1 ACIN1 APPBP2 ARF4 ATP5MG ATP6V1C2 ATXN7L3B B3GNT2 CASP3 CCDC59 CCN2 CCNC CCNE1 CCNL1 CDKN2AIP CEMIP2 CEP290 CHCHD4 CHD2 CNOT9 COQ2 CORO2A DAP3 DBF4 DDR1 DDX47 DIABLO DNAAF2 DNAJC15 DNAJC3 ECD EIF4E2 EPCAM FBXO47 GANAB GPN1 GPR65 H2BC21 H2BC5 HEATR5A HIPK3 HMGA1 HMGN3 HNRNPA1L2 HUWE1 ING4 INTS8 KAT8 KCTD19 KLHL35 LAMB1 LBR LEPROTL1 LGALS4 LMAN2 LRRC30 LUC7L2 MAMLD1 MAP3K1 MAP7D2 MAPK1IP1L MCC MRPL22 NDUFS5 NDUFV3 NIPA2 NOA1 NOL11 NOMO2 NUCKS1 OLA1 PAN2 PARD3 PEX12 PIAS3 PIGW PIK3CB PLCB3 PLK4 POLR2B POLR2K PRDX6 PRNP PRP4K PSMB4 PSMB5 PSMB6 PSMC2 PSMD2 PSMD7 RBBP6 RBM10 RBM14 RHBDF1 RMND1 RNF181 RPP30 SCAF11 SCP2 SEPHS1 SF3B3 SF3B5 SIGMAR1 SLC5A12 SLC5A6 SLC71A1 SMS SNX5 SPINT2 SSBP1 STARD9 TACSTD2 TAF8 TAF9 TASOR2 TBC1D4 TCTN3 TFDP2 TIMM9 TIPE1 TMA7 TPD52 TRIT1 TTC1 TUT7 TXNDC17 UTP11 VMA22 XPC ZNF410

Column: 12864_2014_6433_MOESM12_ESM.xls-Sheet1-Unnamed_22
Genes (113): ACADS ACADSB AFG2A ALDH1A1 ANO4 APOB ARL15 ARMC2 ASTL ATOH7 BTBD9 CCDC107 CCDC152 CCL25 CFAP44 CYB561D1 CYP27B1 DAB1 DENND3 DIAPH2 EFHC1 ELK3 EPS8 FAM110B FAM111B FANK1 FBF1 FBN1 FKBP9 FRZB FSD1L GALK2 GALNT13 GJA4 GLIS3 GNB5 GPM6B GPR160 HACD4 HERC3 HOMEZ INSC KAT6A KCNA5 KDM4C LCA5 LCMT2 LHFPL3 LMBRD2 LRRC70 LRRC8C ME1 MOSPD2 MVP NAV3 NEBL NEIL2 NOSTRIN NOTO NPNT NR3C1 NR4A1 NRSN1 NUDT2 P2RX1 PADI6 PALM2AKAP2 PATL2 PDE3A PPP4R4 PTPRD PVRIG RAB27B RBM46 REL RFK RFX5 RFX7 RGS10 RNF144B ROBO1 RRAGD RTKN2 SCRG1 SIX1 SLC12A1 SLC16A11 SLC25A31 SLC4A4 SLC7A3 SLC8A1 SMC1B SOHLH2 SPOPL SYTL3 TEX11 TM6SF1 TMEM196 TMOD2 TRAPPC9 TRAT1 UNC13C USP13 WDR31 WIF1 XKRX XPO6 ZBTB38 ZCWPW1 ZIM2 ZMAT4 ZNF2 ZSCAN31

Column: 12864_2014_6433_MOESM12_ESM.xls-Sheet1-Unnamed_23
Genes (83): ABR ALG1 ARF1 ATP5F1A BASP1 BICDL2 BZW1 BZW2 CAP1 CCT2 CDC20 CDC37 CDH1 CEPT1 CLIC1 CNOT1 CSNK1A1 CSRNP1 CTBP1 CWC25 DAZAP2 DDOST DIMT1 EIF2S2 ETFBKMT EXOC3 FBXO11 FER1L5 FKBP1A FTH1 GDI2 GNL2 GPATCH4 HNRNPK HSPA8 IL17D KDM2A KRI1 LRP2 MSH6 NASP OAZ1 PDE6A PIP4K2B POFUT2 PPM1E PPP2R2A PPP2R5D PRDX2 PTGES3 PTPN13 RBM4 RPL12 RPL15 RPL5 RPLP0 RPS13 RPS16 RPS17 RPS20 RPS27A RPS28 RPSA SENP2 SFPQ SIRAL1 SNU13 SP140L SPTAN1 SRSF1 SSB THOC1 TMEM50A TOMM20 TOMM20L TPM3 TPT1 TXNRD1 UBXN6 VCP WDR24 YIPF3 ZNF266

Column: 12864_2014_6433_MOESM12_ESM.xls-Sheet1-Unnamed_24
Genes (85): ADD3 AKTIP ALKBH5 ANKRD17 ANP32A ARF4 BRCA2 BRPF3 CBLL1 CDKN2A CERS2 CNN3 CRCP CSF1R DEK DENND5A DERL1 DYNC1I2 DYNLL2 ECHDC2 EXOSC8 FBXW7 G3BP2 GET4 GLUL GOLGA7 GPAT4 HMGN1 HSP90B1 IGF2BP3 IRF2BP1 JAK1 MAT2B MOSPD2 MRPS18C MYO1B NCOA5 NELFCD NLK NPRL3 NRDC NUP35 OPA1 PAIP1 PAK4 PARP12 PDHA1 PPP2R5A PROX2 PSMD1 PTPN3 RAB21 RAB6A RANBP9 RAP1A RASA1 RBMS1 RDX RPL7L1 RRAS2 RSL1D1 S100PBP SEC22C SEMA4D SERP1 SH3BGRL2 SIN3A SKP2 SLC25A13 SLC25A26 SRPK1 SUV39H2 SYCP3 TAOK1 THAP9 TRIP12 TRNT1 TTC16 TVP23A TXNDC11 UBASH3B USP36 VEZF1 VRK2 ZCCHC14

Column: 12864_2014_6433_MOESM12_ESM.xls-Sheet1-Unnamed_25
Genes (60): AGMAT ASH2L BCCIP CENPU COQ6 DAAM1 DNAH11 DUT DYNC1LI1 EIF3M ELAC2 EZR FBXO21 GOLPH3L HBP1 IRF6 JAZF1 LCMT2 MAGI2 MEST NAA20 NCBP1 NME7 NPC1 NSA2 PANX1 PCMTD1 PKNOX1 PRELID3A PRIMPOL PTPRG RAB1A RABGAP1 REV1 RHOQ SCFD1 SESN2 SETDB1 SHISAL2B SLC75A1 SMC4 SON STAU1 STT3B SUPT16H TAF1D TAOK1 TASOR TFB1M TOP2B TOR1A TP53INP1 TPP2 TTC24 UBAP1 UNC50 USP28 USP31 WASF3 ZNF415

Column: 12864_2014_6433_MOESM12_ESM.xls-Sheet1-Unnamed_26
Genes (33): ANXA6 EEF1B2 ELOVL6 EMG1 FGF1 GM2A GPRC5C IPO7 ITM2B KAT5 MAP3K15 MOG MYH9 NOP56 PEX19 PLTP POLR3H PRDM14 PUSL1 RACK1 RPL13 RPL23 RPL6 RPS11 RPS24 SDF2 SNX22 SULT1C4 TMBIM6 TMEM170A TRIML2 WDR38 XPO5

Column: 12864_2014_6433_MOESM12_ESM.xls-Sheet1-Unnamed_27
Genes (24): ACCSL AKIP1 BTG4 COPG2 CYBRD1 DBX1 EIF4E1B FAM107B H1-8 KCTD3 LRRC8B LSM11 MICAL2 NLRP8 PEX5L PNLDC1 PRKCH RIC3 SGMS2 SLC25A21 TAX1BP1 TUFT1 WEE2 ZCCHC3

Column: 12864_2014_6433_MOESM12_ESM.xls-Sheet1-Unnamed_28
Genes (71): ABCG5 ABHD12 ANXA3 ARMCX3 ATP5IF1 B3GNT3 BFAR BLVRA BRSK1 BSPRY CD63 CDC45 CMBL CNN2 COMMD7 COMT CRYBG2 CYB5R3 DAPK1 DHTKD1 DUSP6 EFNA1 ERBB3 FADS3 FBLIM1 FHL2 FUCA1 GATA3 GNAT2 GPX1 HKDC1 HTRA2 IFI30 KRT8 LARGE2 LMO1 LPCAT1 MCOLN2 MEIS2 MPV17L2 MYL12B MYOF NID1 NUDT1 NUP214 OGG1 P2RX4 PARK7 PDE4D PLEKHH1 POMGNT1 PPIF PRKAB1 PRKACA PSAT1 PTGS2 PTPRF RAB11FIP3 RAB25 S100A16 SCARB2 SEC14L1 SHISA2 SLC9A3 STMN1 SZT2 TLE3 TMEM167B USP24 UTP23 ZNF627

Column: 12864_2014_6433_MOESM12_ESM.xls-Sheet1-Unnamed_29
Genes (30): CKS1B DLGAP5 EXOSC9 GATAD2A HBEGF KDELR2 METTL23 MORF4L1 NEMF OCLN ODC1 PAPOLG PPFIA1 PRKAR2A PSMD9 RAE1 RALA RAN RHOA RPIA RPS20 RRAS2 RSL1D1 SLA2 SMARCA5 SURF1 TUBA1A TUBA1C YPEL5 ZCCHC17

Column: 12864_2014_6433_MOESM10_ESM.xls-DEG_Early_vs_Compact_morula-Unnamed_1
Caption: Table S9. Likewise, as few as 187 differentially expressed genes were found among the **10**  Additional file 10: Table S10: Differentially expressed genes between the early and compact morulae. Spreadsheet 1: all differentially expressed genes; Spreadsheet 2: genes down-regulated; Spreadsheet 3: genes up-regulated; Spreadsheet 4: GO analysis output of down-regulated genes; Spreadsheet 5: GO analysis output of up-regulated genes. (XLS 114 KB)
Genes (143): ABCC5 ACOT12 ACSL3 ARL2BP ATAD1 ATF2 BICDL2 CAMK2N2 CCDC66 CDC25A CDKN2AIP CEMIP2 CHN1 CLCN2 CMTM8 COA3 COXFA4L2 CSRNP1 CTNS CUL4B DBX1 DCAF4 DDR1 DDX18 DENND10 DHRS11 DMWD ELOVL6 ENPEP EPCAM ESRRA FANCI FOXI3 FUCA1 GBP5 GJB5 GJC1 GM2A GPD1L HDAC4 HEATR5B HMGA1 HSD17B11 ING4 IRF2BP1 ITGA5 KAT2B KAT5 KCTD12 KDM2A KRAS KRT5 LOXL3 LRIG1 LSM11 MB21D2 MED13L MFAP1 MGA MID1 MMD MSL1 MYADM MYH9 NASP NCOA5 NOP56 NOS3 NOTCH2 NPRL3 NUP107 NUP58 ODC1 P2RY13 PAK4 PARG PDRG1 PEX10 PFKFB4 PGRMC2 PIK3CB PIP5K1C PLRG1 PLTP PNLDC1 POLR3H POU5F1 PPP2R5D PRDX2 PRRC2C PTGDR2 PTPN3 PTPRG RAB6A RALA REC8 REST RHOA RNF2 RPE65 RPL23 RPL28 SALL4 SCIN SEC22C SETDB1 SFT2D3 SLC25A13 SLC28A2 SLC30A9 SLC35D1 SLC44A3 SLC6A4 SLC7A6 SLF2 SMARCC2 SNAP29 SNTA1 SPOPL STT3B SYMPK TARDBP TATDN2 TEX11 TMED2 TMEM163 TMEM184C TOMM20L TPM2 TRIT1 TRMT2A TTC1 TTC19 TUBA1A TVP23A UBXN6 USP36 VMA22 WDR6 WIPI2 ZFP2 ZNF142 ZNF407

Column: 12864_2014_6433_MOESM10_ESM.xls-Down-Regulated-Unnamed_1
Genes (57): ABCC5 ACOT12 ATAD1 ATF2 CDKN2AIP CEMIP2 CHN1 CUL4B DDX18 FOXI3 FUCA1 GBP5 GPD1L HEATR5B HSD17B11 KAT2B KCTD12 KRAS MB21D2 MED13L MGA MID1 MMD NCOA5 NOTCH2 NUP58 P2RY13 PARG PDRG1 PGRMC2 PIK3CB PLRG1 PNLDC1 PRRC2C RAB6A REST RNF2 RPE65 SALL4 SCIN SEC22C SLC28A2 SLC30A9 SLC7A6 SLF2 SNTA1 SPOPL STT3B TARDBP TATDN2 TEX11 TMED2 TMEM184C TPM2 TRIT1 VMA22 ZNF407

Column: 12864_2014_6433_MOESM10_ESM.xls-Up-Regulated-Unnamed_1
Genes (86): ACSL3 ARL2BP BICDL2 CAMK2N2 CCDC66 CDC25A CLCN2 CMTM8 COA3 COXFA4L2 CSRNP1 CTNS DBX1 DCAF4 DDR1 DENND10 DHRS11 DMWD ELOVL6 ENPEP EPCAM ESRRA FANCI GJB5 GJC1 GM2A HDAC4 HMGA1 ING4 IRF2BP1 ITGA5 KAT5 KDM2A KRT5 LOXL3 LRIG1 LSM11 MFAP1 MSL1 MYADM MYH9 NASP NOP56 NOS3 NPRL3 NUP107 ODC1 PAK4 PEX10 PFKFB4 PIP5K1C PLTP POLR3H POU5F1 PPP2R5D PRDX2 PTGDR2 PTPN3 PTPRG RALA REC8 RHOA RPL23 RPL28 SETDB1 SFT2D3 SLC25A13 SLC35D1 SLC44A3 SLC6A4 SMARCC2 SNAP29 SYMPK TMEM163 TOMM20L TRMT2A TTC1 TTC19 TUBA1A TVP23A UBXN6 USP36 WDR6 WIPI2 ZFP2 ZNF142

Column: 12864_2014_6433_MOESM10_ESM.xls-Down_GO-Unnamed_6
Genes (9): ATAD1 ATF2 GPD1L HSD17B11 KRAS RPE65 SNTA1 STT3B TEX11

Column: 12864_2014_6433_MOESM5_ESM.xls-DEG_Compact_Morula-Blastocyst-Unnamed_1
Caption: much, the actual genes expressed during early development are dramatically different. A total of 2,84**5**  Additional file 5: Table S5: Differentially expressed genes between compact morulae and blastocysts. Spreadsheet 1: all differentially expressed genes; Spreadsheet 2: genes down-regulated; Spreadsheet 3: genes up-regulated; Spreadsheet 4: GO analysis output of down-regulated genes; Spreadsheet 5: GO analysis output of up-regulated genes. (XLS 308 KB)
Genes (643): AAAS ABCG5 ABHD12 ABR ACIN1 ACLY ACSL6 ACTB ACVR2A ADAM19 ADCK5 ADRM1 AGMAT AGPAT5 AGRN AGTRAP AHCTF1 AK4 AKIRIN1 ALDH1L2 AMD1 AMIGO2 ANGEL2 ANGPT2 ANKRD54 ANP32A ANXA11 ANXA2 ANXA3 ANXA6 ANXA8L1 AP2B1 APOA1 ARF4 ARFGAP3 ARGFX ARHGAP17 ARL2BP ARVCF ASAP1 ASH2L ASRGL1 ATP11C ATP1A1 ATP2A2 ATP5IF1 ATP6AP1 ATP6V0A4 ATP6V1G3 ATPAF1 AUP1 B3GAT2 B3GNT3 BCKDHB BEST1 BFAR BICRAL BIN1 BRD4 BRDT BRSK1 BSG BSPRY CA4 CALML5 CALR CAMK2D CAMKK2 CAPG CARNS1 CBR3 CCL26 CCN2 CD63 CD9 CDC20 CDC25A CDC45 CDK5R1 CEBPG CHCHD4 CHRNA2 CHRNE CHSY1 CLCN2 CLDN10 CLDN3 CLIC1 CLN8 CMBL CNN2 CNN3 COA3 COBLL1 COLEC12 COMMD7 COMT CORO1C COTL1 COXFA4L2 CPT1A CREG2 CRIPTO CRYBG2 CSRP2 CTSD CTSH CUL2 CYB561A3 CYB5R3 CYP2S1 DAPK1 DAZAP2 DBF4 DBN1 DBNL DBX1 DCAF4 DCLK2 DDX42 DDX55 DENND10 DENND2D DENND5A DHDH DHTKD1 DHX32 DIMT1 DLG1 DLGAP5 DNAJC15 DNAJC3 DNAJC6 DNMT3A DPEP1 DRAM1 DSC2 DSG2 DSP DSTN DTNBP1 DUOXA2 DUSP1 DUSP6 DUT DYRK3 DZIP1 ECD EDEM2 EEF1B2 EI24 EIF2AK1 EIF3A EIF4A1 EIF4A3 EIF5 ELL2 ELOVL6 EMC4 EMG1 ENO1 ENPEP EPB41L5 EPC1 EPHX2 EPPK1 ERBB3 ERCC1 ESD ETNPPL ETV3 EVL EZR FADS3 FAM204A FASN FBLIM1 FBLN2 FBN1 FBXO11 FCHSD2 FERMT2 FHL2 FKBP11 FKBP1A FKBP9 FN1 FOXN3 FURIN FXYD4 GABARAPL1 GALC GANAB GAS1 GATA2 GATA3 GATAD2A GCA GDPD2 GDPD5 GINS2 GIPC2 GJB5 GLIS1 GLMN GM2A GMPS GNAS GNAT2 GNPDA1 GOLPH3L GPR151 GPR61 GPR65 GPX1 GRHL1 GRIN3A GRTP1 GSR GSTP1 H2BC21 HAUS5 HDAC4 HEBP2 HIF3A HKDC1 HMGCS1 HMGN1 HMGN3 HNF4A HNRNPA1 HNRNPA3 HOMEZ HPCA HSD17B11 HSD3B1 HSP90AB1 HSPA12A HSPA5 HTATIP2 HTRA2 ICAM3 IFI30 IGF2BP3 IGSF10 IL17D IL27 ING4 IQCB1 ITGB1BP1 ITM2B JAK1 JAZF1 JUP KAT5 KAT8 KCTD19 KDM2A KIF15 KIT KLF17 KLF4 KLHL35 KLHL5 KLHL8 KPNA3 KRR1 KRT18 KRT19 KRT5 KRT8 LAMA5 LAMP1 LAP3 LARGE1 LARGE2 LARP4 LCLAT1 LDHA LEPROTL1 LGALS1 LGALS3 LGALS4 LIMA1 LMAN2 LMBRD1 LMO1 LPCAT3 LPCAT4 LRBA LRP2 LUC7L2 LYN MAGI2 MAK16 MAP1LC3B MAP3K3 MAP6D1 MATR3 MBP MCC MCMBP MCOLN2 MED13L MEIS2 METAP2 MFAP5 MFN2 MFSD6 MGAT4A MGLL MGST2 MICALL2 MLLT10 MMACHC MNMIP1 MOB1A MOB3B MOSPD1 MOSPD2 MPC1 MPHOSPH10 MPHOSPH6 MPV17L2 MRPS18C MSI1 MSN MTHFD1 MTHFD2 MTHFR MTMR11 MTMR12 MTREX MTX1 MYADM MYCBP MYL12B MYL6 MYLIP MYO1B MYO5B MYO6 MYOF NAALAD2 NAGA NAMPT NANOG NANOS1 NASP NCOA3 NDUFAF1 NELFCD NFIL3 NHERF1 NID1 NLRC4 NLRP12 NLRP8 NMNAT1 NOA1 NOL10 NPC2 NPEPPS NSA2 NSD2 NSD3 NSUN5 NUCKS1 NUDT1 NUP153 NUP214 OAT OGG1 P2RX4 PABPC4 PACC1 PAK1 PALLD PARG PARK7 PBXIP1 PCCB PCMTD1 PCYT2 PDE4D PDIA3 PDLIM1 PDLIM4 PDPN PDXK PEX12 PFKFB4 PFN1 PGRMC2 PHAX PHKG1 PIGY PIK3C2A PILRA PIP4K2B PKM PLAC8 PLCB3 PLEKHB2 PLEKHH1 PLIN3 PLLP PLS1 PLTP POGK POLR1B POLR1C POMGNT1 PPDPF PPIF PPM1E PPP1R12C PPP2R2A PPP2R5A PPP2R5D PPP2R5E PPTC7 PRDX1 PRDX6 PRKAB1 PRKAR2A PRKCG PRKCQ PRNP PROX2 PRPH PRR7 PRRC2B PRSS23 PRSS8 PSAT1 PSMB7 PSMD1 PTGES PTGR1 PTGS2 PTPN13 PTPN3 PTPRF PTPRJ PTTG1IP PYROXD1 R3HDM2 RAB11FIP3 RAB15 RAB25 RAB6A RAF1 RALB RBM4B RBPMS2 RCL1 RCN2 RDX RETSAT RHOA RIC3 RIIAD1 RIMKLB RND3 RNF122 RNF128 RNF149 RNF213 RNF214 RPP30 RRAS2 RRM2 RSL1D1 S100A14 S100A16 S100A2 SACK1H SALL4 SCARB2 SCP2 SDC1 SDC4 SEC14L1 SEC24C SELENOP SEMA4D SEPHS1 SERAC1 SETBP1 SETD3 SETDB1 SETX SFN SFT2D3 SH3BGRL2 SH3BP5 SHCBP1L SHROOM2 SLA2 SLC11A2 SLC12A9 SLC13A4 SLC16A13 SLC16A14 SLC16A7 SLC1A1 SLC1A5 SLC25A21 SLC28A2 SLC35G1 SLC36A1 SLC37A1 SLC40A1 SLC41A2 SLC44A2 SLC44A3 SLC4A5 SLC6A20 SLC6A8 SLC71A1 SLC7A4 SLC7A5 SLC7A6OS SLC9A3 SLCO2B1 SMARCA5 SMARCC2 SMARCD2 SMS SND1 SPG11 SPINT1 SPINT2 SREBF2 SRR STAU1 STK38 STMN1 STX18 STXBP1 SUCLA2 SULT1C4 SUSD2 SYCP3 SYNC SYNE1 SYNJ2BP SZT2 TAF10 TAGLN2 TASOR2 TATDN2 TBC1D4 TCAF2 TCF19 TCTN3 TDRD1 TENT2 TERF2 TESK2 TET3 TFAP2A TFB1M TFPI TGFBI TGFBR3 THAP9 TIAM1 TIMM21 TIMM9 TIMP1 TIPE1 TJP3 TKTL1 TLE3 TLN2 TM4SF1 TM9SF2 TMEM125 TMEM144 TMEM175 TMEM37 TMEM50A TMEM54 TMEM63A TMEM86A TOMM20L TOP2A TOP2B TP63 TPD52 TPP2 TRANK1 TRIM37 TRIM59 TRIM8 TRIP12 TRPV1 TRPV5 TTC16 TTC24 TTC4 TTI2 TTN UBA2 UBIAD1 UBN1 UCK2 UGCG UNC50 UPP1 USP24 USP36 USP4 USP6NL UTP23 VDAC2 VEGFB VGLL1 VPS41 VRK2 WASL WIPF1 WNT8A XPA XPO4 XPO5 YPEL2 YPEL5 YTHDF3 ZC3H14 ZCCHC14 ZCCHC17 ZFAND2B ZFAND5 ZHX3 ZMPSTE24 ZNF143 ZNF410 ZNF532 ZNF576 ZNF627

Column: 12864_2014_6433_MOESM5_ESM.xls-Down-Regulated-Unnamed_1
Genes (260): AAAS ABR ACVR2A AGMAT AGPAT5 AHCTF1 AK4 AKIRIN1 AMD1 AMIGO2 ANGEL2 ANKRD54 ARF4 ARFGAP3 ARGFX ATP11C ATP2A2 ATPAF1 B3GAT2 BRDT CBR3 CCN2 CDC25A CDK5R1 CEBPG CHCHD4 CHSY1 CLCN2 CLDN10 CNN3 COA3 COLEC12 COXFA4L2 CPT1A CUL2 CYB561A3 DAZAP2 DBF4 DBX1 DDX42 DDX55 DENND10 DENND5A DHX32 DIMT1 DNAJC15 DNAJC3 DNAJC6 DRAM1 DTNBP1 DUOXA2 DUSP1 DYRK3 DZIP1 ECD EEF1B2 EI24 EIF2AK1 EIF3A EIF4A3 EIF5 ELL2 ELOVL6 EMC4 EMG1 ENPEP EPC1 ERCC1 ETNPPL ETV3 FAM204A FBXO11 FKBP11 GABARAPL1 GAS1 GATAD2A GJB5 GLIS1 GPR151 GRIN3A H2BC21 HDAC4 HMGN3 HNRNPA3 HSPA12A ICAM3 IGSF10 IL17D IL27 ING4 IQCB1 ITGB1BP1 JAZF1 KAT5 KCTD19 KDM2A KIF15 KLF17 KLF4 KLHL35 KLHL8 KPNA3 KRT5 LAMA5 LARP4 LCLAT1 LEPROTL1 LPCAT3 LUC7L2 MAGI2 MAK16 MAP1LC3B MAP3K3 MAP6D1 MATR3 MCC MCMBP METAP2 MLLT10 MMACHC MOB1A MOSPD1 MPHOSPH10 MPHOSPH6 MRPS18C MTREX MYCBP NAMPT NANOS1 NDUFAF1 NFIL3 NLRC4 NLRP8 NMNAT1 NOA1 NOL10 NPEPPS NSA2 NSD3 NSUN5 NUP153 OAT PABPC4 PEX12 PFKFB4 PHAX PIGY PIK3C2A PIP4K2B POGK POLR1B POLR1C PPM1E PPP2R2A PPP2R5D PPP2R5E PPTC7 PRKAR2A PRKCQ PRNP PROX2 PSMD1 PTGES PTPN13 PTPN3 RAF1 RBM4B RBPMS2 RCL1 RDX RETSAT RHOA RIC3 RIIAD1 RND3 RNF122 RNF128 RNF149 RPP30 RRAS2 RRM2 RSL1D1 S100A2 SEPHS1 SETBP1 SETDB1 SETX SFT2D3 SHCBP1L SLA2 SLC16A14 SLC1A5 SLC25A21 SLC28A2 SLC44A3 SLC6A8 SLC71A1 SLC7A6OS SMARCA5 SMARCD2 SPG11 SRR STK38 STX18 STXBP1 SUCLA2 SULT1C4 SYNC SYNE1 TATDN2 TBC1D4 TCF19 TCTN3 TENT2 TERF2 TESK2 TFB1M TGFBI THAP9 TIMM9 TIPE1 TKTL1 TM4SF1 TMEM37 TMEM50A TOMM20L TOP2A TOP2B TP63 TPP2 TRIM37 TRIM59 TRIP12 TRPV1 TTC16 TTC24 TTC4 TTI2 UBA2 UBIAD1 UCK2 USP36 USP6NL VRK2 WNT8A XPA XPO4 XPO5 YPEL2 YPEL5 YTHDF3 ZC3H14 ZCCHC14 ZCCHC17 ZFAND5 ZHX3 ZMPSTE24 ZNF143 ZNF410 ZNF576

Column: 12864_2014_6433_MOESM5_ESM.xls-Up-Regulated-Unnamed_1
Genes (383): ABCG5 ABHD12 ACIN1 ACLY ACSL6 ACTB ADAM19 ADCK5 ADRM1 AGRN AGTRAP ALDH1L2 ANGPT2 ANP32A ANXA11 ANXA2 ANXA3 ANXA6 ANXA8L1 AP2B1 APOA1 ARHGAP17 ARL2BP ARVCF ASAP1 ASH2L ASRGL1 ATP1A1 ATP5IF1 ATP6AP1 ATP6V0A4 ATP6V1G3 AUP1 B3GNT3 BCKDHB BEST1 BFAR BICRAL BIN1 BRD4 BRSK1 BSG BSPRY CA4 CALML5 CALR CAMK2D CAMKK2 CAPG CARNS1 CCL26 CD63 CD9 CDC20 CDC45 CHRNA2 CHRNE CLDN3 CLIC1 CLN8 CMBL CNN2 COBLL1 COMMD7 COMT CORO1C COTL1 CREG2 CRIPTO CRYBG2 CSRP2 CTSD CTSH CYB5R3 CYP2S1 DAPK1 DBN1 DBNL DCAF4 DCLK2 DENND2D DHDH DHTKD1 DLG1 DLGAP5 DNMT3A DPEP1 DSC2 DSG2 DSP DSTN DUSP6 DUT EDEM2 EIF4A1 ENO1 EPB41L5 EPHX2 EPPK1 ERBB3 ESD EVL EZR FADS3 FASN FBLIM1 FBLN2 FBN1 FCHSD2 FERMT2 FHL2 FKBP1A FKBP9 FN1 FOXN3 FURIN FXYD4 GALC GANAB GATA2 GATA3 GCA GDPD2 GDPD5 GINS2 GIPC2 GLMN GM2A GMPS GNAS GNAT2 GNPDA1 GOLPH3L GPR61 GPR65 GPX1 GRHL1 GRTP1 GSR GSTP1 HAUS5 HEBP2 HIF3A HKDC1 HMGCS1 HMGN1 HNF4A HNRNPA1 HOMEZ HPCA HSD17B11 HSD3B1 HSP90AB1 HSPA5 HTATIP2 HTRA2 IFI30 IGF2BP3 ITM2B JAK1 JUP KAT8 KIT KLHL5 KRR1 KRT18 KRT19 KRT8 LAMP1 LAP3 LARGE1 LARGE2 LDHA LGALS1 LGALS3 LGALS4 LIMA1 LMAN2 LMBRD1 LMO1 LPCAT4 LRBA LRP2 LYN MBP MCOLN2 MED13L MEIS2 MFAP5 MFN2 MFSD6 MGAT4A MGLL MGST2 MICALL2 MNMIP1 MOB3B MOSPD2 MPC1 MPV17L2 MSI1 MSN MTHFD1 MTHFD2 MTHFR MTMR11 MTMR12 MTX1 MYADM MYL12B MYL6 MYLIP MYO1B MYO5B MYO6 MYOF NAALAD2 NAGA NANOG NASP NCOA3 NELFCD NHERF1 NID1 NLRP12 NPC2 NSD2 NUCKS1 NUDT1 NUP214 OGG1 P2RX4 PACC1 PAK1 PALLD PARG PARK7 PBXIP1 PCCB PCMTD1 PCYT2 PDE4D PDIA3 PDLIM1 PDLIM4 PDPN PDXK PFN1 PGRMC2 PHKG1 PILRA PKM PLAC8 PLCB3 PLEKHB2 PLEKHH1 PLIN3 PLLP PLS1 PLTP POMGNT1 PPDPF PPIF PPP1R12C PPP2R5A PRDX1 PRDX6 PRKAB1 PRKCG PRPH PRR7 PRRC2B PRSS23 PRSS8 PSAT1 PSMB7 PTGR1 PTGS2 PTPRF PTPRJ PTTG1IP PYROXD1 R3HDM2 RAB11FIP3 RAB15 RAB25 RAB6A RALB RCN2 RIMKLB RNF213 RNF214 S100A14 S100A16 SACK1H SALL4 SCARB2 SCP2 SDC1 SDC4 SEC14L1 SEC24C SELENOP SEMA4D SERAC1 SETD3 SFN SH3BGRL2 SH3BP5 SHROOM2 SLC11A2 SLC12A9 SLC13A4 SLC16A13 SLC16A7 SLC1A1 SLC35G1 SLC36A1 SLC37A1 SLC40A1 SLC41A2 SLC44A2 SLC4A5 SLC6A20 SLC7A4 SLC7A5 SLC9A3 SLCO2B1 SMARCC2 SMS SND1 SPINT1 SPINT2 SREBF2 STAU1 STMN1 SUSD2 SYCP3 SYNJ2BP SZT2 TAF10 TAGLN2 TASOR2 TCAF2 TDRD1 TET3 TFAP2A TFPI TGFBR3 TIAM1 TIMM21 TIMP1 TJP3 TLE3 TLN2 TM9SF2 TMEM125 TMEM144 TMEM175 TMEM54 TMEM63A TMEM86A TPD52 TRANK1 TRIM8 TRPV5 TTN UBN1 UGCG UNC50 UPP1 USP24 USP4 UTP23 VDAC2 VEGFB VGLL1 VPS41 WASL WIPF1 ZFAND2B ZNF532 ZNF627

Column: 12864_2014_6433_MOESM14_ESM.xls-Sheet1-Table_S13_Co-expressed_genes_in_stage-specific_modules_of_bovine_oocytes_and_embryos
Caption: included genes that were overexpressed in a particular embryonic stage (Figure 3B, Additional file **14**)  Additional file 14: Table S13: Co-expressed genes in stage-specific modules of bovine oocytes and embryos. (XLS 312 KB)
Genes (1872): AACS AASDH ABAT ABCA4 ABCB10 ABCB11 ABCC10 ABCC11 ABCC3 ABCE1 ABCF2 ABHD10 ABHD17C ABHD3 ABI3BP ACAD11 ACBD3 ACBD5 ACCSL ACER1 ACP4 ACSL3 ACTR8 ACVR1 ACVR1B ACYP2 ADAM10 ADAMTS17 ADAMTS18 ADCY2 ADCY6 ADD3 ADGRA3 ADI1 ADIPOR1 ADM ADORA2B AFAP1L1 AFAP1L2 AFDN AFG2A AGBL2 AGMAT AGO2 AGPS AGTPBP1 AHRR AHSA1 AJUBA AKAP11 AKAP6 AKAP9 AKIP1 AKIRIN2 AKNAD1 AKT3 AKTIP ALDH18A1 ALG13 ALKBH1 ALLC ALMS1 AMDHD1 AMFR AMOT AMPD3 ANAPC1 ANAPC11 ANAPC4 ANK3 ANKIB1 ANKLE2 ANKRA2 ANKRD31 ANKRD40 ANKRD46 ANKRD6 ANKS1B ANLN ANP32E ANXA7 AP1AR AP1S2 AP4B1 AP4M1 AP5M1 APAF1 APBB2 APEX2 APH1B API5 APIP APLF APLP1 APOBEC2 ARCN1 ARF4 ARGLU1 ARHGAP10 ARHGAP11A ARHGAP17 ARHGAP19 ARHGAP20 ARHGEF10 ARHGEF28 ARHGEF37 ARID2 ARL1 ARL11 ARL13B ARL4A ARL6IP6 ARL8B ARMC1 ARPP21 ARRDC2 ARSB ASAP1 ASCC3 ASF1B ASH2L ASPM ASPRV1 ASS1 ASZ1 ATAD5 ATE1 ATF2 ATF6 ATG14 ATG3 ATL1 ATL2 ATP10D ATP11B ATP1B1 ATP2B1 ATP2C2 ATP5MK ATP6V0A2 ATP6V1B2 ATP6V1C1 ATP8A1 ATRNL1 ATXN1L ATXN3 AURKC BACE2 BAG6 BANF1 BANP BAZ1B BBS12 BBS2 BBS7 BCL10 BCL2L10 BCL2L2 BCL3 BCL9 BEND4 BET1 BICC1 BICDL2 BIN2 BIRC3 BLCAP BLM BLVRA BMAL1 BMP6 BMPR1A BNIP2 BPGM BPHL BRCA1 BRD7 BRI3BP BRMS1L BRWD1 BTBD10 BTC BTG4 BUD13 C1D C2CD5 CA2 CA9 CACNA2D1 CACNA2D3 CALCOCO1 CAMSAP1 CAMTA1 CAPN15 CAPN7 CAPZA1 CARMIL1 CASP6 CASP8AP2 CASTOR1 CAT CAV2 CBFB CBLB CCDC125 CCDC148 CCDC152 CCDC66 CCDC7 CCDC77 CCDC85A CCDC88A CCDC88C CCNA2 CCNB2 CCNG1 CCNH CCNQ CCNY CCNYL1 CCP110 CCSER2 CCZ1 CD109 CD302 CD47 CD99L2 CDC14B CDC26 CDC27 CDC34 CDC40 CDC42SE2 CDC50B CDC5L CDC7 CDCA3 CDH23 CDH3 CDK2AP1 CDK2AP2 CDK7 CDKL5 CDKN2A CDO1 CDR2 CDT1 CECR2 CENPH CENPK CENPL CENPU CENPV CENPW CEP120 CEP135 CEP170 CEP192 CEP20 CEP44 CEP57 CEP57L1 CEP76 CEP78 CERS2 CERT1 CETN2 CETN3 CFAP58 CFTR CHD1 CHD4 CHKA CHMP1B CHMP2A CHMP2B CHMP3 CHMP4C CHMP5 CHN1 CHRAC1 CHRNA3 CHRNA5 CHSY1 CHSY3 CHTF8 CIB1 CIDEB CILK1 CIZ1 CKAP2 CKAP5 CKS1B CKS2 CLASP2 CLASRP CLCC1 CLINT1 CLK2 CLK3 CLPX CLTRN CLUL1 CMAS CMC1 CMKLR2 CMPK1 CMPK2 CMTM7 CMTR1 CNEP1R1 CNGB1 CNIH1 CNKSR1 CNN3 CNOT6L CNOT7 CNP COA7 COG3 COG5 COG6 COL21A1 COL2A1 COPA COPB1 COPG2 COQ10B COQ2 COQ6 COQ7 COX6A1 COX7A2L CPB1 CPE CPM CPOX CPS1 CPT2 CRCP CREG1 CRELD1 CRK CRKL CRPPA CSDE1 CSGALNACT2 CSNK1G3 CSNK2A1 CSNK2A2 CSNK2B CSPP1 CST6 CSTF1 CSTF2 CSTF3 CTCFL CTH CTNNA1 CTNNAL1 CTNNB1 CTSC CTSF CTSG CTSO CTSZ CTU2 CUL4A CUL4B CUTA CUTC CUX2 CXCL12 CYB561A3 CYB5B CYBRD1 CYP27B1 DAP DAPL1 DARS1 DBN1 DBR1 DBT DCBLD2 DCK DCLK2 DCLRE1A DCP1A DCP2 DCUN1D5 DDAH1 DDHD2 DDX25 DDX43 DDX50 DECR1 DEK DENND11 DEUP1 DGKB DGKE DHX36 DICER1 DIRAS2 DKK1 DKK2 DKK3 DLG1 DLG5 DNAAF10 DNAAF11 DNAI7 DNAJB14 DNAJB4 DNAJC18 DNAJC27 DNAJC7 DNMBP DNMT1 DOCK4 DOCK5 DOCK7 DOCK9 DOK1 DOK4 DONSON DPF2 DPP8 DPPA3 DPY30 DR1 DRAP1 DROSHA DSCAML1 DSE DSEL DSTYK DTWD1 DUSP12 DUSP19 DUSP7 DVL2 DYNC1I1 DYNC2H1 E2F5 E2F8 EAF1 ECT2 EDC4 EDEM1 EDEM2 EDEM3 EEF2K EEIG2 EEPD1 EFCAB14 EFEMP1 EFHB EFHD1 EFNB1 EGF EGFR EGLN3 EHBP1 EHMT2 EIF1 EIF2A EIF2AK2 EIF2AK3 EIF2S3 EIF3E EIF3L EIF3M EIF4A1 EIF4E3 EIF4G2 EIF5B ELAC2 ELAVL1 ELK1 ELMOD1 ELMOD3 ELOVL3 ELOVL4 ELOVL7 ELP4 ENAH ENPP2 ENTPD5 ENTR1 ENY2 EP400 EPB41L2 EPB41L4B EPB41L5 EPHA6 EPHA7 EPSTI1 ERCC4 ERCC6L ERMP1 ERRFI1 ESCO1 ESCO2 ESPL1 ESRP2 ESRRA ETAA1 ETFA ETV5 EXOC4 EXOC5 EXOSC9 EXT2 F2R F3 FABP5 FAM107B FAM110B FAM120A FAM124B FAM135B FAM163A FAM168B FAM169A FAM171A1 FAM180A FAM186B FAM199X FAM76B FAM81B FAM8A1 FANCD2 FANCM FASTKD3 FBLN5 FBXL3 FBXL4 FBXO15 FBXO21 FBXO32 FBXO33 FBXO43 FBXO9 FBXW11 FBXW7 FCGRT FCHO1 FDFT1 FDX1 FDX2 FECH FEM1C FER FERMT2 FGF16 FHAD1 FIG4 FIGN FIZ1 FKBP5 FKBP6 FMNL1 FNBP1L FNIP2 FOXP3 FPGT FRAT1 FRAT2 FRRS1 FRYL FSHR FSTL1 FYRD1 FZD3 G3BP2 GAB1 GABBR2 GABPB1 GABRG2 GADD45B GALC GALNT11 GAS2L3 GCH1 GCLC GCNT3 GDF9 GDPD1 GET1 GET4 GGH GIMAP5 GINS3 GIPC2 GJA1 GJB4 GLCE GLE1 GLS GLTP GMCL1 GNAI1 GNB1 GNG4 GNL3 GNPDA2 GNPNAT1 GOLGA7B GOLIM4 GOLM2 GOLPH3 GOLPH3L GOLT1B GORASP2 GOSR2 GP1BA GPATCH2 GPC4 GPM6B GPN2 GPR137C GPR155 GPR52 GPR61 GPRASP1 GPT2 GRIA1 GRIK2 GRM1 GRM8 GRPEL1 GRSF1 GSR GSTA4 GSX1 GTF2H3 GTF3C3 GTPBP4 GTSF1 GUCY1B1 H1-8 H2AC12 H2AC19 HACD1 HACD2 HACE1 HACL1 HADH HAUS4 HBS1L HDAC3 HDHD2 HECTD2 HENMT1 HERPUD2 HEXB HEY2 HHAT HIBADH HIPK2 HMGB2 HMGB3 HMGCS1 HMGN1 HMGN2 HMGN4 HMMR HNRNPC HOGA1 HOMER2 HOOK1 HOOK2 HOXA9 HOXD1 HOXD8 HPGD HPS3 HPS5 HSCB HSF2BP HSP90B1 HSPA14 HSPBAP1 HTATIP2 IARS1 ICA1 ICE2 ID3 IDE IFNGR1 IFNGR2 IFRD1 IFT38 IFT43 IFT52 IFT57 IFT70A IFT80 IFT88 IGFBPL1 IL1B IL2RA ILDR1 ILF2 ILKAP IMMP2L INCENP INO80 INPP5B INSC INSIG1 INTS3 INTS9 IQCB1 IQGAP1 IRAG2 IRAK1BP1 IRAK2 IRF8 ISL2 ISOC1 ITFG2 ITGB1 ITPA JAGN1 JAK1 JMJD1C JMJD6 KALRN KANK1 KANK2 KATNAL1 KATNB1 KBTBD2 KBTBD3 KBTBD7 KBTBD8 KCNA5 KCNH8 KCNK13 KCNMA1 KCNN2 KCTD12 KCTD3 KCTD5 KDM3A KHDRBS1 KIAA0753 KIAA1549 KIF11 KIF15 KIF18A KIF20B KIF4A KIF5C KIF9 KIZ KLF11 KLF12 KLF15 KLHDC2 KLHL18 KLHL21 KLHL25 KLHL27 KLHL32 KLHL5 KLHL7 KMT2C KMT2E KMT5C KNG1 KNL1 KPNA7 KRAS LAMC1 LAMC2 LANCL1 LATS1 LATS2 LCA5 LCMT2 LDAF1 LDB1 LEPROT LHX3 LIG4 LIN52 LIN7C LINGO2 LLGL2 LMNB1 LMNB2 LONRF1 LONRF2 LRAT LRBA LRIG1 LRIG3 LRP6 LRRC40 LRRC49 LRRC59 LRRC70 LRRC8B LSM11 LSM14B LYPLAL1 LZTFL1 MAB21L1 MAD2L1 MAD2L1BP MAEA MAEL MAGOH MAL2 MAN2A1 MAP1LC3B MAP2K1 MAP3K11 MAP4K3 MAP4K5 MAP9 MAPK8 MAPRE1 MAPRE3 MAPT MARVELD2 MAT2B MBD4 MBOAT2 MCCC1 MCF2 MCM10 MCM2 MCM4 MCM6 MCM9 MCMBP MCPH1 MCUB MCUR1 ME2 MED10 MED13 MED20 MED21 MED23 MED4 MEF2C MEGF11 MELK METTL21A METTL22 METTL3 METTL6 METTL9 MEX3C MEX3D MFAP1 MFSD6 MGMT MGST2 MIA2 MIA3 MICAL2 MIER1 MIER2 MINDY3 MIS18BP1 MKLN1 MKNK1 MKRN2 MLF1 MLH3 MLLT11 MMAA MMD MMP25 MMUT MNS1 MOB1B MOB4 MOCS2 MOGAT1 MORC3 MORF4L1 MORF4L2 MORN4 MOS MPDZ MPHOSPH9 MPZL3 MRI1 MRPL15 MRPL18 MRPL49 MRPS10 MRPS16 MRPS35 MSANTD4 MSH2 MSH3 MSH5 MSI1 MSL3 MSMO1 MSX1 MTAP MTBP MTERF1 MTERF3 MTERF4 MTFR1 MTFR2 MTHFD1 MTMR1 MTMR2 MTMR9 MTPAP MTRR MUC15 MUSK MXRA5 MXRA7 MYBBP1A MYCBPAP MYD88 MYF5 MYH10 MYH3 MYH8 MYNN MYO1B MYO1D MYO5C N4BP2L2 NAA30 NAA35 NAA50 NADK NADK2 NAE1 NAF1 NAPEPLD NASP NAV2 NBR1 NCAPG NCK2 NCKAP1 NCOA3 NCOA5 NCOA6 NCR3LG1 NDRG3 NDUFAF4 NDUFB6 NEDD1 NEDD4 NEDD4L NEIL1 NEIL3 NEK4 NEMF NEMP1 NETO2 NFKBIB NFYB NGDN NGLY1 NHSL1 NIBAN2 NID2 NIN NKX3-1 NLRP13 NNT NOAZFP NOB1 NOSTRIN NOTCH1 NPC1 NPM1 NPM3 NPRL3 NQO1 NR2C1 NR2C2 NRAS NRDC NRG3 NRIP3 NRXN1 NSA2 NSF NSG2 NSMCE1 NSMCE4A NSUN6 NTAQ1 NTHL1 NTPCR NUBP1 NUDCD1 NUDT10 NUDT11 NUDT12 NUDT21 NUDT4 NUDT9 NUFIP2 NUMB NUP133 NUP155 NUP160 NUP35 NUP37 NUP43 NUP88 NUP98 NWD2 NXT2 OAF OAZ1 OCIAD1 OCLN ODC1 OIP5 OOEP OOSP1 OPA1 OR2A12 OR4S1 ORC2 ORC5 ORC6 ORMDL1 OSBPL1A OSBPL8 OSBPL9 OSGIN2 OTUD1 OTUD4 OXSM P4HA2 P4HA3 PABIR2 PALB2 PALS1 PAM PAN2 PAN3 PANX1 PAPOLA PAPSS1 PAQR7 PARG PARL PARP12 PARP16 PATJ PAWR PBK PCBD1 PCBP1 PCDH19 PCDHGC3 PCGF2 PCGF5 PCGF6 PCMTD1 PCNA PCNP PCOLCE PCTP PCYT1A PDCD2L PDCD7 PDE4DIP PDE8A PDE8B PDHX PDIA4 PDIA5 PDK1 PDK3 PDLIM2 PDPR PDS5B PDSS1 PDXDC1 PDZRN3 PELI1 PER2 PEX7 PFDN4 PFKFB2 PGAP2 PGGT1B PGM2L1 PGM3 PHAX PHC2 PHETA2 PHF10 PHF11 PHF13 PHLPP2 PHOSPHO2 PHTF1 PI4K2B PI4KB PIBF1 PIGF PIGU PIGY PIH1D2 PIK3R4 PIMREG PIP5K1C PIWIL1 PKD1L3 PKDCC PLA2G10 PLAA PLAAT3 PLAGL1 PLAUR PLCH1 PLD6 PLEK2 PLEKHA3 PLEKHB2 PLEKHF2 PLK2 PLK3 PLSCR1 PLSCR3 PLXNC1 PMCH PMM2 PNO1 POC1B POC5 POGK POGLUT2 POGZ POLA1 POLB POLDIP3 POLE2 POLG POLG2 POLR1B POLR2A POLR2C POLR2H POLR2J POLR3K POT1 POU4F3 PPARD PPCS PPFIA1 PPFIA2 PPIH PPIL4 PPIP5K2 PPM1A PPM1B PPM1N PPP1CB PPP1R14C PPP1R15A PPP1R1B PPP1R2 PPP2R1A PPP2R1B PPP2R5A PPP2R5E PPP4R1 PPP4R2 PPP4R3B PPP6C PPTC7 PPWD1 PRC1 PRDM13 PRDM2 PRELID3A PRG4 PRIMPOL PRKACA PRKACB PRKAR1A PRKCA PRKCH PRKDC PRKRA PRMT1 PRMT9 PROSER1 PROX2 PRR3 PRSS35 PSMA5 PSMB2 PSMD3 PSMD5 PSMD9 PSMG1 PSPC1 PSPH PSTPIP2 PTAR1 PTDSS1 PTGIS PTPN11 PTPN3 PTPN4 PTPRG PTPRQ PTX3 PUM2 PVRIG PXK PYGO1 QTMAN RAB11A RAB27A RAB27B RAB28 RAB2A RAB30 RAB31 RAB35 RAB3GAP1 RAB40B RAB5A RAB6A RABGAP1 RAD1 RAD21 RAD51AP1 RAD51C RAD51D RAD9B RADIL RAE1 RAF1 RAG2 RALA RALGAPA1 RALGAPB RALGPS2 RALYL RAMP3 RANBP2 RANBP9 RAP1A RAP1B RAP1GDS1 RAP2A RAP2C RAPGEF4 RARS2 RASD1 RASIP1 RASSF8 RAVER1 RB1CC1 RBBP4 RBM17 RBM44 RBM4B RBM6 RCC1L RCHY1 RCN2 RCOR2 RDH11 RDH14 RDH8 RDX RELA RELL2 RELT REPIN1 REPS1 REPS2 RERG REXO2 RFC4 RFLNB RFX5 RGS16 RHEBL1 RHOA RHOBTB1 RHOF RHOQ RHOT1 RIC1 RIC3 RICTOR RIGI RIMS1 RIMS2 RIOK3 RIOX2 RIPK1 RIPPLY2 RMI1 RMND5A RNF10 RNF114 RNF115 RNF126 RNF13 RNF130 RNF14 RNF145 RNF169 RNF19A RNF19B RNF2 RNF34 RNF38 RNF7 RNFT1 RNPC3 RPAP2 RPGRIP1L RPIA RPL26L1 RPP21 RRAGA RRM1 RRN3 RRP15 RSL1D1 RSPRY1 RTCA RTKN2 RTTN RUBCN RUMY1 RWDD3 RWDD4 RYK S100PBP SACM1L SAE1 SAFB2 SAMD8 SAP30 SAPCD1 SAR1A SASS6 SCAF1 SCAF8 SCAP SCCPDH SCFD1 SCLT1 SCML2 SCN4B SCN5A SCN7A SCRG1 SCYL2 SDCBP SDHAF3 SEC13 SEC22B SEC23A SEC23B SEC31A SEC61A2 SEC61B SECISBP2 SECTM1 SEH1L SELENBP1 SELENOT SEMA3A SEMA4B SEMA4D SERINC1 SERINC3 SERP1 SERP2 SESN2 SESN3 SETD1A SETD3 SETD6 SETDB1 SF3A3 SF3B1 SFI1 SFT2D1 SGCD SGCE SGF29 SGO1 SH2B1 SH3BP5L SH3GLB2 SH3KBP1 SHC1 SHISA2 SHISAL2B SHKBP1 SHMT1 SHQ1 SIAE SIAH2 SIN3A SIPA1L2 SKA3 SKAP2 SKP2 SLC12A1 SLC15A4 SLC17A5 SLC18A2 SLC25A16 SLC25A20 SLC25A21 SLC25A26 SLC25A30 SLC25A44 SLC25A51 SLC27A6 SLC28A1 SLC30A1 SLC30A9 SLC31A2 SLC35A1 SLC35A3 SLC35B3 SLC35D1 SLC35E3 SLC35F1 SLC35G2 SLC36A1 SLC38A6 SLC39A10 SLC39A12 SLC41A2 SLC44A5 SLC45A4 SLC49A4 SLC4A7 SLC5A1 SLC75A1 SLC7A2 SLC9A4 SLC9B1 SLCO4C1 SLITRK6 SLX1A SMAD1 SMAD5 SMAGP SMARCA5 SMARCD1 SMC3 SMC4 SMG1 SMG8 SMNDC1 SMYD3 SNAP23 SNAP29 SNAPIN SNCA SNCAIP SNRPE SNRPF SNRPG SNTB1 SNX10 SNX14 SNX27 SOCS5 SOCS6 SOD1 SON SORBS1 SORBS2 SORCS3 SORL1 SORT1 SOS1 SOX30 SP2 SPAG9 SPDYA SPECC1L SPG21 SPI1 SPIRE1 SPP1 SPPL2A SPRYD4 SPRYD7 SPTBN1 SPTLC1 SPTSSB SQSTM1 SREK1IP1 SRFBP1 SRI SRP19 SRPK1 SRPX SRSF9 SS18 SS18L1 SSH3 SSRP1 SSX2IP ST8SIA6 STAB2 STAG1 STAM STAT2 STAT3 STAT5B STAU1 STIL STK35 STK36 STK39 STOML2 STRAP STRN STRN3 STT3B STX7 STXBP5L SUCLG2 SUDS3 SUGP2 SUPV3L1 SUSD3 SYCP3 SYNE1 SYNE2 SYNPR SYPL1 TAB1 TACC1 TADA2A TADA3 TAF12 TAF15 TAF1A TAF1D TAF2 TAF7 TAFA4 TAL1 TAMM41 TANK TAOK1 TARS3 TASOR TAT TBC1D14 TBC1D15 TBC1D19 TBC1D5 TBC1D7 TBCB TBCC TBCE TBCK TBK1 TBL1XR1 TBL2 TBPL1 TC2N TCEA1 TCF7 TCL1A TCP1 TCTN1 TDRKH TECTB TENM4 TENT4A TENT5B TERB1 TESC TET3 TEX14 TEX9 TFB1M TFB2M TFG TG TGFBR1 TGFBRAP1 TGIF2 THADA THAP5 THAP9 THBS4 THOC3 THOC6 THOC7 TIMM21 TIMP3 TIPARP TIPIN TIPRL TJP1 TKTL1 TLK2 TM7SF3 TM9SF1 TMC7 TMCC1 TMCC3 TMED4 TMED7 TMEM109 TMEM115 TMEM120B TMEM128 TMEM131L TMEM134 TMEM14C TMEM167B TMEM168 TMEM171 TMEM181 TMEM201 TMEM216 TMEM233 TMEM242 TMEM38B TMEM39A TMEM42 TMEM43 TMEM50B TMEM59 TMEM60 TMEM64 TMEM68 TMEM87A TMEM9B TMSB4X TMT1B TMTC2 TMX2 TMX3 TNFSF12 TNFSF18 TNIK TNK2 TNPO1 TOMM6 TOP2B TOR1A TOR1B TOR3A TP53INP1 TP63 TPD52L2 TPK1 TPP2 TPR TPRG1 TPX2 TRAF2 TRAF3IP2 TRAF7 TRAFD1 TRAK1 TRAK2 TRAM1L1 TRAPPC2 TRAPPC3 TRAPPC6B TRIB1 TRIM13 TRIM23 TRIM33 TRIM36 TRIM37 TRIM49 TRIM59 TRIM64 TRIM65 TRIP12 TRMT11 TRMT6 TRMT61B TRNAU1AP TRNT1 TRO TROAP TRPC5 TRPV6 TSC22D2 TSEN34 TSG101 TSGA10 TSHZ1 TSPAN3 TSPAN5 TSPAN7 TTC16 TTC17 TTC27 TTC28 TTC3 TTC32 TTLL1 TUB TUBA1A TUBB3 TUBE1 TUBG2 TUBGCP4 TUFT1 TWF1 TXLNB TXNDC11 TXNDC5 TXNDC9 TYMS TYW1 UACA UBA1 UBAC2 UBASH3A UBB UBC UBE2D1 UBE2D2 UBE2D3 UBE2H UBE2I UBE2N UBE2V1 UBE4A UBIAD1 UBR2 UBR7 UBXN2B UCHL1 UGDH UGGT2 UGT8 UHRF1 UHRF2 ULK2 UNC93B1 UPF3A UPP2 USO1 USP1 USP15 USP22 USP25 USP28 USP32 USP33 USP38 USP45 USP46 USP53 USP6NL UTP14A UTP18 UVRAG VAMP3 VAPA VCF1 VCL VDAC1 VIRMA VPS13B VPS16 VPS37A VPS45 VPS50 VPS72 VPS8 VRK2 VSIG1 VSX1 VTA1 VWF WAC WAPL WASF1 WASL WDFY1 WDHD1 WDR11 WDR19 WDR20 WDR26 WDR47 WDR76 WEE2 WIPF3 WRAP73 WTAP XKRX XPOT XPR1 XRCC1 XRCC2 XRCC4 YAF2 YES1 YIPF5 YPEL4 YPEL5 YWHAH ZAR1L ZBTB11 ZBTB2 ZBTB21 ZBTB44 ZBTB49 ZC4H2 ZDHHC18 ZDHHC6 ZDHHC7 ZFAND2A ZFP36 ZFX ZHX2 ZMYND11 ZNF177 ZNF215 ZNF24 ZNF280D ZNF300 ZNF354A ZNF395 ZNF436 ZNF606 ZNF621 ZNF639 ZNF652 ZNF664 ZNF705A ZNF706 ZNF75A ZNF76 ZNF786 ZNF830 ZNF852 ZNG1B ZNRF2 ZP2 ZPBP ZPBP2 ZRSR2 ZUP1 ZW10
